Paper: PMC9297641 (part 3 of 92)
Source: Rummagene, which extracts columns of genes from supplementary tables. Genes are given as human symbols even where the study used another organism, and not in the table's order.

Column: 12920_2022_1306_MOESM3_ESM.xlsx-GO_gene_sets_used_in_the_GSEA-Unnamed_5
Caption: Additional file 3. GO and KEGG gene sets used in the GSEA
Genes (2402): VWF, HLA-A, CKMT2, PNKP, ZNF41, PCGF3, NEIL2, TMEM64, CRY2, MST1, GLI1, B4GALT1, SATB2, TSPYL1, SLC30A8, MEF2B, AP3S2, DNAJB6, ARL6IP5, CLCN5, ALDH7A1, CATSPER1, COL6A2, EREG, HYCC1, RTN2, GNAS, CREBL2, RRAS2, TRAF3IP2, MCOLN1, GAS2L2, CMYA5, UBE4B, JARID2, PGM5, MGAT4A, CLDN3, CDKN3, GATA3, SPON1, SETX, FGD4, TLR6, CNTROB, IRF5, VAMP5, ADHFE1, NUTF2, MLYCD, HCN1, CORO2B, PPP1R13B, DHX9, CRLF1, CD247, PAX8, RAB3C, CTSE, RER1, CD300A, ADH4, DUSP10, CCBE1, BUB1B, LBR, SLC27A5, ACTN2, CPT1A, AOC2, CETP, ITGA5, ABCA7, UTP14A, DNAJB4, F12, LMBRD1, CES1, MTO1, CFB, ABCC6, SIM1, SLC25A24, RNASEH2A, PIGK, NTN1, CYLD, SHH, CTSF, CTTN, ELF1, SH2D3C, CYP2A7, DDX11, MAGEL2, SIL1, CDH11, GCM2, HSPH1, AIP, PEX3, TRIM38, NOX1, MDN1, SLC12A9, RET, NIN, DLD, CKAP4, JAK2, TTBK2, SMPD1, DUSP1, DNAJC18, STH, JAG1, HCFC1, NMUR1, CHCHD4, DLST, RUVBL2, NYX, MICA, GSTO2, SLC37A2, MAP1B, GATA5, TRPV4, NENF, PYHIN1, DMPK, VPS37A, CNN1, SEC24D, GPNMB, MESP2, ADIPOR1, SLC12A7, SLC26A1, FBXO22, FBXO31, ADRA2A, PPP3CA, IFNG, STK39, DEFB1, ABCC2, MAT2A, ADRA1A, PROC, CTLA4, CLTA, STXBP5, ITGA7, CPS1, TOB2, ARPC1B, CAV3, TRDN, SACS, SPTB, SPG7, NMNAT2, NBEAL2, APBB1IP, DTX3L, EEF1A2, CLPTM1, TWIST2, TNFAIP8, MYO1A, EXOSC8, TNIP1, CHKA, TUBGCP2, HEXIM1, RCHY1, ADH5, RAPGEF4, NFAM1, CCT2, SERPINA1, GRN, CYP19A1, DCLRE1C, PSMC1, MAPRE2, MICB, DMD, MYC, SYT9, LIG1, NME7, SULT1B1, FYN, HLA-C, SLC16A10, PMM2, DYM, GRIN3B, LEP, AMACR, FLT3LG, TMEM98, PLAU, WWP2, ZNF473, SLC24A2, HMX3, EIF2AK2, ABCC4, RPP30, PLA2G4E, FASN, PSME4, PRKACB, GPC3, CX3CR1, ETFA, AP3S1, TAS2R39, RGS19, DEFB104A, HTRA2, DKK1, COL11A1, ALCAM, FREM2, SMC2, GABARAP, PTPN11, EIF1AX, PDZD8, ALG14, SLC25A15, EIF1B, CCT6B, CDK2, AKR1A1, AMOT, MID2, ADARB2, GSTM2, SNRPE, DNAJC19, SLC25A13, BET1, GTF2E2, MTHFD1, NUDT21, GDF11, UMPS, NPPC, DECR1, CST3, PIGG, EIF4G1, RPL35A, REEP1, TTC12, SDCCAG8, ADARB1, AFMID, SUPT16H, DZIP1L, ADCY8, ADM, IRF2BP2, PDYN, TOMM40, CTNNA1, COPS6, CNTNAP2, MN1, SMG5, BMPR2, PIGW, RASGRP1, ADD2, CEBPG, BRAF, CBFB, STOX1, SCN9A, CDC42, F11, CYP4A11, DUSP2, ADAMTS6, CD24, SLC43A2, LIPH, EFHC1, CENPB, ESR2, KLF8, DDC, ARPC4, FOXK1, GLA, KCNK7, TMOD3, CDK9, ZBTB1, ACTR1A, ATAD3A, VAV3, KISS1R, EIF2S1, EHMT2, SLC25A20, TCIRG1, SLC2A1, MMP21, ATP6V0A2, COL2A1, BACE2, GATA4, SH3RF2, CPT2, MVK, CSNK1E, FRS2, FHIT, GABRA2, PCYT2, MSLN, NDUFA11, GHSR, TIMM23, GNS, FASLG, ADRA2B, DMXL2, ZMYND8, POPDC1, DPYSL3, ST8SIA6, LRRC15, PSME3, CRELD1, PEX12, ZFAND2B, PUM1, BCL2L11, KCNK1, PLAG1, IFT80, SOX18, EPHA8, PIGT, RRAGB, TLCD1, WDR35, ZWINT, EIF2B2, KLF1, MAP4K5, COL22A1, CHRNA7, GALC, LRG1, KEAP1, DCTD, TK2, EGLN3, EMD, PTDSS1, CD160, TRAF7, HLA-DRB1, ALX3, DERL2, ESD, RAMP3, ANKRD11, MAG, EXPH5, GGT6, ST14, CEL, SEMA6C, CP, STMN2, ADCY1, INPP5E, CHMP2B, TBX15, IGFBP1, GAPVD1, NPC1L1, CD28, RPS10, RRAGA, TASP1, PPP2R2B, NDN, PRDM4, ERCC1, PAQR7, GPHN, HMGA1, SPPL3, GRIK2, ARIH2, ABCA10, HEXB, SAMD8, CCT4, RGS14, PLXND1, IGFBP7, FAS, APOBEC2, RELN, TMTC2, CFAP418, MTFMT, PHACTR1, LGALS9, DHX36, MTHFS, KHDRBS1, BCS1L, UGT2B11, PIAS3, EXT1, PHF8, DOCK2, DHRS2, AGTPBP1, SOCS4, STAC3, NKX2-6, LSM11, IPO8, CYP1A1, IL12A, TPM2, ACSL3, NUP160, CDO1, CREBBP, MLX, AGA, ZFYVE27, PDCD4, PIP5KL1, CYB5R3, COX10, HPGD, DLG4, UBR2, TMEM119, COL1A1, AP2S1, PEMT, PDLIM5, TCF4, CFDP1, P2RX7, DNM1L, EIF2AK3, CSPG4, ADRB2, GFI1, NDUFA3, NDUFS7, CHRNG, COL1A2, MAPT, GNE, GMPPA, CALCOCO2, DNAH8, FCGR2B, E2F7, COXFA4, CHSY1, WAS, MLLT11, ACD, IFT122, FANCB, CDK8, KLRC4, COMMD1, SMAD4, DEAF1, GUCY2D, ADCY3, TBX21, ATF2, TOPORS, AFG3L2, APP, SUZ12, FBP1, PXMP4, DHX15, CYP26A1, IKBKB, MYH3, FRAT1, CHST11, TMEM50A, OSBPL8, MAP3K8, NDUFB3, FOS, MMACHC, CREB1, BCL6B, CALM3, CST8, PIGB, RAPGEF6, BLTP1, PPP2R1A, RAB8A, MGLL, STOM, MAP3K11, ERBB2, DCC, CIC, PIK3AP1, SLC25A1, FAM111A, POLR1C, HLA-DMA, DCTN6, OR51A7, ACOT4, TMEM43, FAM107A, PTPRU, PHOX2B, FABP5, ADH6, GNA13, CYP51A1, ATP9A, NFIB, OCRL, GRB2, CYP2U1, PRDX3, AKR1C4, COQ2, MYBBP1A, FRS3, TRIB2, EGLN2, AP1B1, OPN5, CSF1R, ING2, PIGN, MYOC, COL13A1, LIMK1, EIF4B, CTCF, MMP14, FGF2, HYLS1, ZMYND11, SAE1, CIB1, PIGY, TACC3, G6PD, APCS, NUDT16, CEBPB, RAB42, IGF1R, TREX1, USP20, MGAT2, ALMS1, PDE8B, PHIP, GDF9, FKBP1B, LALBA, CYP1B1, ABCG8, CCR6, NOTCH1, CCR9, FES, MTF2, PRAF2, RAD51AP1, SBDS, FPR1, DPY19L3, TNC, ANAPC10, USP7, CEP152, DYRK1A, LZTFL1, CACNA2D4, CLDN4, PACS1, NDE1, BRCA1, RTEL1, TUBGCP5, RPS24, OPA1, CLIC2, CNR1, COL7A1, SF3B4, SCN1B, COPS5, FKBP9, STX12, PTPN22, CLN8, LAMB2, IDUA, TPP1, DAPK2, SERPINB1, WDR5, AHSA1, TXNIP, PCNA, MAN2B1, DNMT1, STX6, DPYD, PSMA1, CSHL1, CDKN1A, MYD88, SLC39A13, SEC61B, PKD1, EDAR, RDH13, CEBPE, MEN1, DSCAM, NAGS, MYL2, TRAPPC6B, KRTAP12-1, STAG2, EIF5, KRT6A, GRIN1, NLRP1, RAD9B, HLA-DOB, EGFR, FLNA, TXNL4A, MS4A2, KIF23, LIPE, DGKG, HIBADH, SLC25A4, AGXT, POSTN, IRF6, EVI2B, CHD3, PTP4A3, SMARCE1, SPTLC1, TUBG2, CHAT, TUSC2, CLN3, POP7, CACNG3, CTHRC1, JDP2, LEO1, RPL10L, POU3F4, CHGA, ASNS, DHODH, DDIT3, MCOLN2, AVIL, RPGR, VANGL1, UNC13A, BAIAP2, PDE6A, MMAB, SLC29A3, EGF, MMAA, PRR4, CLCNKB, HMGA2, RAB28, ADAMTS10, PEX5, MIF, NEU3, PPP1R16B, CLDN7, SF3B3, DDX5, NGFR, GPC4, ENO2, CRKL, DUSP14, CRTAP, PMP22, MAN1A2, WASF2, ATP8B3, TAS2R43, DOCK11, IFIH1, WASF3, CCDC13, CNIH3, DEFB118, PHB2, EDA, RBPJ, GNLY, ANPEP, TSPAN13, NOSTRIN, DDX3X, MRPL53, SIN3A, VPS37D, DACT2, POLQ, TERT, CDKN2A, SLC35C1, LILRA2, NCBP2, METAP2, CYP2C8, NUP35, GBA2, BATF, PKLR, FOXP1, SPP1, LSM6, STXBP2, CHCHD2, DVL1, POLG2, CCR7, DAXX, TRAIP, CBLN4, GADD45G, LTB4R, NCOA2, MAEA, PLEKHA7, PDE1C, SMN1, TRIP4, IRF3, PSMB9, RBM14, NQO1, CEPT1, NUS1, MUC12, C1QTNF3, ATM, GABARAPL2, SMO, FGFR3, PIK3CD, SLC30A9, IL4R, HCRT, C1QTNF1, FKRP, CTSB, SRY, RASD2, PKD1L1, LRRK2, TMEM127, DSTN, PSMD14, NR4A2, HESX1, SOX6, CENPE, MAFB, HABP4, CHUK, PI16, GK, TLK2, ITGB4, VASH1, TAAR1, HNMT, MEF2C, EP300, ETS1, EIF4EBP2, CDH23, FOXC2, P2RY8, NDUFS4, SMG6, GREM1, KIF1B, PLOD2, TP53RK, CKB, VRK1, MED12, STAT1, GRIA3, TICAM1, IGF2BP2, DPP4, FLNB, ACOT11, NLGN1, DYSF, HOXD9, UST, DHX8, RBMX, GNB1, DNAL4, ARFIP2, CHEK1, DRD5, NR0B1, TIMM22, ADORA2B, TGFBR1, OR52R1, CSK, ATR, ARG1, HMGCR, ST6GALNAC2, SNX10, VPS11, PRSS21, BACC1, PEX10, FLOT1, ERCC4, VAMP1, CSNK2A2, PTK2B, CPLX1, FSTL1, EGR2, KCND3, MAP4K1, HMGB1, STXBP1, HSPD1, SLC35B1, CHRNA4, DGUOK, CD209, ERBB4, C14orf39, CSNK2B, TREH, SLC29A4, DNASE1L1, GIPC1, ACTG1, PLK4, PLCB4, ACTR1B, NR2F2, PEX6, IGSF11, CDH7, HSPA8, EHD1, NEK1, NUDT4, DPH1, GALNT3, HOXD3, CD274, STIM1, CPSF6, NRM, CHD7, POLA2, CDH6, PELP1, ABCD1, RBM12, B3GALT6, OMA1, TM9SF1, GCG, SLC17A5, FGF9, SEMA3A, ZBTB16, GNAQ, DYNC1I2, SNAPC5, OLFM4, CPSF4, IL10RB, MOGAT1, HPSE, DCUN1D4, HDAC8, SLC36A4, DNAH1, LARP4, EYA4, CCDC22, NUDT17, JRK, LARS2, ITPR1, CDKN2D, DACH1, CHI3L1, ZDHHC24, CETN1, PAICS, ARV1, STK11, EN1, PRPS1, DCK, C19orf12, TSPAN2, EMG1, CATSPER2, MCRS1, SMARCA2, SNW1, WFS1, CCR3, OTUD7A, SRP54, SEC61G, FANCD2, GPX1, AIPL1, LILRA5, CLK2, ERLIN2, ACSL4, RIPK3, MAPK14, RASA4, OTUD6B, MPHOSPH10, CSH1, ST6GALNAC4, PRICKLE1, SYNCRIP, PIK3CA, TSC1, ARID5A, KATNB1, IL4, RDH5, ZNF268, HPX, ERCC2, FBN2, ITGAV, CRYM, CTDP1, PLA2G2D, ECM1, EXOSC7, SPG21, CHRNA2, CSF2RB, APOBEC3A, PLXNC1, SMPDL3A, HSF1, CREB3, EIF2AK1, SLCO1B1, CLC, SLC37A4, DPF2, LILRB4, CTNS, ATP6AP2, MDK, STAMBP, ICOSLG, LRBA, GAA, GPR161, CDC26, ADCY6, IL1R1, RBM10, ATP8B1, CLDN19, CASP8, STAT6, OR8K5, ARL6IP1, PTEN, NUP188, LYPD1, CYP17A1, WDR36, PTGES3, XRCC4, TBC1D8, ATXN3, BUB3, RAPSN, PWP1, AP3D1, ARMC9, NODAL, ARPC5, TP53, PLD4, LYST, NTHL1, WBP2, CRIP1, GPX4, SUCLG1, FTSJ3, CTSC, SCYL2, STS, DNTT, KCNE3, DRD3, SPRY2, INSR, CYP7A1, DNASE2, BIRC2, POLA1, DAG1, COQ7, ARFRP1, ALG3, CAP1, NSD1, PPIH, CLK3, KCNMB4, MAD2L2, TRIP11, AKAP11, TOP1MT, ADAR, SLC9A6, DGKQ, CSN3, CSTF2, CYP27B1, SNX8, MERTK, CCND1, EDN2, PITX2, LILRB2, RSPRY1, MCCC1, NDUFS1, TMEM70, ELOVL4, EEF2, SLC10A2, GRIA2, IAPP, MFSD8, ALOX12, SPRY4, AHSG, ADORA1, CLCF1, EEF1A1, MC1R, OSBPL1A, BCKDK, DHX30, SLC2A8, BCR, GRHL1, CDKN2B, LHFPL2, F2R, SAT2, ADCY7, FARS2, MLH1, KCNH2, WDR3, ULK3, SPRY3, SPOP, GHITM, CCR5, SAMHD1, RHOQ, ABHD2, IKZF3, PLD3, FANCC, PGLS, DTNBP1, KCNK18, STIL, TRAP1, FUNDC1, CORO1C, PKHD1, FBN1, ATP6V1A, SPTY2D1, CRABP2, NF2, JAM3, TKT, COMMD7, TIMM17A, DMBT1, TBCD, IL6, NPC2, HBG1, RASGRP4, FER, NR2F6, CD52, TBC1D16, CPAP, RAB35, MEGF8, DRD4, CSNK2A1, SIGLEC9, TCERG1, RAB32, NOTUM, EMX2, ZNHIT1, CHMP4B, ANAPC5, ADAM30, GMPPB, TPPP, PADI4, LMNA, SLC36A1, TOE1, YWHAQ, IRAK3, ALOX5, RBM7, XYLT1, POMT2, FECH, RDH12, COASY, PALLD, ZNF451, JMJD1C, SQSTM1, ADRM1, IRS2, NKX6-3, CCNYL1, SLC25A25, SIRT1, CRYZ, SYCP2, FOXJ1, PSEN1, PRDX5, ALG11, SKI, HEY2, DCP2, ZNF540, CEACAM6, KIAA0753, SRRM1, SOSTDC1, CLASP1, TNNI2, ARSA, ABCA2, PRDM7, MUC20, EID2B, ADORA2A, SLC41A1, FMOD, PQBP1, BCOR, ATP7A, NEK6, DLC1, CD226, DNMT3A, NET1, TOB1, SIRT5, KRTAP13-1, BCAP31, PIWIL4, VPS4A, MTM1, ATP2B3, TIRAP, NUDT3, SDHD, CAV1, GP9, PEX11B, CLASP2, IGFBP5, COL4A3, ANG, TRIM28, IGF2BP1, PSIP1, CNGB1, GATA1, METTL6, ATP6V0D2, ZNF658, ALDOA, CDC37, EIF2S3, KPTN, COPA, PPP2CA, AASDH, UCP2, COX5A, ATP1B4, RPS27L, ABL1, FBXO27, MAP3K4, COX7B, DNAJC13, DES, MYH4, LRRC38, ITGA2, COPS8, IL18BP, SLC4A1, ARHGEF6, HSD11B2, STK25, PAK4, DLX2, C1R, RPP40, ISCU, TRIOBP, EDNRB, SAMD4A, WDR37, ACOT2, WFDC2, XPO7, TRAK1, CDKN2C, ESR1, ETV2, SGCG, FGF6, KATNA1, ENO3, BRD1, ANKRD6, CBX1, HDLBP, CNR2, PMPCA, IL2RG, NSUN6, BRCA2, CDKN1B, TMC2, VSIG4, MBTPS2, AGER, LILRA4, SAMD9L, PGRMC2, GNAI2, EZH2, KCNMB2, DLG2, CLIP2, PSMA3, PROP1, USP39, MAPKAPK3, NES, TYROBP, SMS, KLF6, GSK3A, CD300LF, DCTN1, DYNC2H1, CFHR1, ORMDL2, EZH1, GUCA1A, CDK5, SYNE2, KRT18, SERINC3, TRPM4, NRBF2, TRAPPC2, KCNMB3, SLC7A9, FRZB, CIRBP, FOLR1, EPB41, DNAJB11, TNXB, APOC4, COX5B, STK4, CTBP1, FABP4, IFIT5, CHRNB1, DMRT2, IRX2, ANK3, CRB2, ATP8A1, UMOD, PIK3R5, STAB1, TMC1, ABHD3, GLI3, LMNB2, NEBL, RFXAP, LIF, BBC3, MYH7, MAX, GDF7, SORBS1, ABCB7, DNM2, MKS1, CRB1, NOTCH2, UPRT, SCAMP2, PRKCD, RPS4Y2, MTHFD2, WFDC3, CDH9, PRKAR1A, LAMB3, RPGRIP1, EFNA1, ANKRD17, PRPF8, GABRA4, RC3H1, EVC, CNTN4, TXNRD2, PLEK2, KLF2, NPHP1, ARRB1, EPB41L3, B3GNT6, MCM2, MYH11, LHX4, SLC2A13, FBLN1, BTN3A3, CTSH, ZNF81, EDN1, GATM, FSTL3, SASH1, P4HB, NEDD1, CYP2R1, CYP2J2, ECT2, CCR1, RAB10, LMOD3, DUT, NUP205, CRK, UNC13D, FKBP1A, RUNX2, CHEK2, ADAMTS13, PPIF, EXOSC6, PRELID1, APOBEC3F, PAK3, RPL35, CFI, SURF1, SEC23B, ARID2, FUT8, KRT9, GP1BB, IQSEC2, APBB3, VPS13C, ADRA2C, SPINT2, DLX1, AQP1, FGF1, CSRP1, AXIN2, SLC24A4, GJA5, SRCAP, MBOAT2, NAGA, TAF6L, FAH, E2F1, SCN10A, DUSP19, APC, TMED2, ZNF365, FOXE1, CARM1, DDB1, B4GALT7, PDPN, EIF2B1, TJP3, CYP4F8, DFFA, PPARGC1B, MAGED2, OBSL1, ETV5, POLR3H, SLCO2A1, NXF1, NOG, SHE, PTTG2, PGM2L1, FMO1, CENPF, CRHBP, LIG4, PDSS2, HMGCS1, CHI3L2, NUP62, ESRRB, PPP1R15B, CTH, NUP50, SNX5, TACSTD2, TGM1, POMGNT1, CLDN16, EXT2, CARD9, ENSA, CTDSP2, SEMA4F, CHST13, FCRL3, RSPO2, HRH1, CHRM3, LHX6, SOS1, DSG1, ADAMTS16, ALDH18A1, CHRNE, CPSF1, ITGB3BP, PARN, ADAM8, HBEGF, IL1RAPL1, BRD8, ENG, ARPC3, SEMA6B, PADI2, DSC3, PRKRA, ZIC2, PRMT3, GTF2F2, AKAP13, MGAT4B, BTBD9, KIF20A, MTPN, ADSL, IFT172, GABPA, ALS2, RNF6, MYO18A, ERCC3, CTBP2, MUC2, G3BP1, PES1, GBP5, CARD8, RDH10, TMEM115, SEC24C, ACSBG1, FZD10, CHM, INHBB, ERGIC1, SPRY1, LYZ, AEBP1, GAD1, CR1, LYPLA1, RABEPK, UBE2J2, NCF2, LRP5, NEDD4L, DNAJA2, BTN2A2, EPAS1, NFIX, POLR3A, ZC3H7B, ABCD3, MAP3K2, RNF113A, POP4, REV1, COL9A1, EPHB2, WARS2, ERBB3, AP4M1, NIPBL, LEFTY1, PRKG1, TOPBP1, SLC15A4, INS, HLA-DPB1, SIRT4, VCP, TNNT2, LRRC32, SGPP2, GZMH, DKC1, CAPN10, COL4A2, PABIR1, TGIF1, FANCE, EFNB2, KRT17, SLC7A8, FGF13, ASXL1, DLG3, KCNJ2, ATG7, PSMB8, PDCD10, GABRD, TBP, ACTR3, TPP2, CENPA, AP2M1, MYO5A, TAB3, ARX, HCST, FARP1, NKX2-3, GADD45A, GAP43, ARFGEF1, FKBP10, RPS6KA3, CLTC, TBC1D24, RPP38, MLH3, MALT1, SORBS3, SLC19A2, EMILIN1, RPL13A, CRY1, CLCN7, GSTA2, STRC, GLMN, CIB2, TMEM107, FRY, RCC1, CAMTA1, PAOX, EDIL3, SDHA, SEC24B, TLR4, DR1, SLITRK4, DFFB, NFAT5, PDHB, CITED2, SULF1, DICER1, CEBPA, DDX20, NPHP4, SH2B1, GTF2E1, ERCC6, UCN3, KIFAP3, RTP1, PPP2R5D, MYOT, POLR3C, TDP1, ABAT, DENND3, SLC35D3, GDAP1, BRIP1, SLC7A7, KIF22, CRHR1, TUFM, SORCS1, CCT8, ADCYAP1, NBN, MYO9A, GPR83, DLL1, CDK4, FOXF1, RIPK1, FAM3D, EPHB1, METAP1, ADPRH, U2AF2, FUT4, IFIT1, HPR, UBR1, PARP4, LEPROTL1, ZFYVE26, FGB, FANCL, SLC39A14, CDC73, COL19A1, STRAP, OPTN, DNASE1L2, ATF6, ME3, CANT1, CXCL10, DEFA1, KIF1C, JSRP1, TTL, PREB, DHH, PPIE, UBE2F, TSPAN1, CTNNB1, SAMD9, PGLYRP2, FOXC1, HBA1, RTN4RL1, CTDSPL, DHRS9, AK1, ALDH1L2, NAGLU, FNTA, POLD3, SYT11, PRX, ST6GALNAC3, NDUFAF1, C1QTNF2, PAIP1, AP1G1, OR4C46, NPM1, ATRX, ISL1, DHPS, TFG, SLC31A2, USP16, ABCA1, ATXN10, CYP11A1, NUDT5, SLC13A5, EFTUD2, SLC27A4, GUCY2F, ARPC2, IL10, ADRA1D, PKN3, FAM89B, HGF, PARP1, GATA2, SCRIB, RYR1, MTX2, PDGFRL, CPEB3, DCT, KIF19, WDFY2, DPEP1, LIMK2, KDR, AKAP9, MCC, CYB561D2, NPM3, DSP, SPTA1, ZSCAN4, SPRED1, ADAM10, GALNT6, CASK, VTI1B, IQSEC1, EPC2, RBCK1, GPC6, MAF, ARL13B, SLC17A3, RAMP2, AIF1, EBI3, CSTA, AP3M2, LMX1B, DMBX1, KCTD2, IL7R, ERRFI1, PHOSPHO1, CNKSR3, TRIB1, GAMT, YAP1, AHI1, COX15, PCDH19, ZMPSTE24, CKS2, PCYT1A, CCDC8, ANGPT2, HLA-DOA, RNF41, B3GNT3, OSBPL10, CDK3, ALAD, GNPTAB, BRF1, ATP13A2, MPL, CDKN1C, EBP, APOA1, COL4A1, TUBGCP3, OS9, MBNL2, NRCAM, COL6A1, ABI2, NDUFS8, SLAMF6, BAZ2A, COX4I1, SEC61A1, CDK7, ADCY2, TMED10, DPAGT1, PLB1, DHFR, FBLN5, FBXO5, ALKBH2, MFN2, TCF20, NOVA2, RAC1, GLB1, AIFM1, C6, RNPS1, SLC31A1, CYP1A2, SYNPO2, APEX1, SEC23A, GNA12, SESN3, MEFV, COL4A4, DISC1, PODXL, SNAP25, ABHD12, GEMIN4, KDELR2, DDX41, PRMT7, CRH, KDELR1, HLA-B, CDCA5, GYPC, ELN, HPN, PDE6H, POLE, HCCS, OSBPL5, BASP1, DSG4, DCTN3, WNT7A, SOX4, ADK, DGCR8, CHRNA3, USH1G, NOD1, AMHR2, HAX1, TRIM37, SDSL, PTPRC, DAND5, CRISP3, RAC3, SLC27A2, ABCC9, DMC1, KIF3A, CORO1A, GLRX, FLCN, AHCYL1, KRT10, SPIB, DDAH2, AP1M2, SASS6, MCM5, ALDH1A1, NR1H3, APOBEC3D, FKBP4, MTMR11, USP8, PGLYRP3, SEMA4D, KPNA6, NDUFA1, GPD1L, RBM5, RAMP1, ABCF2, RTF1, STXBP4, AKT2, CD3E, TBL3, AHR, ACADM, HYOU1, GTPBP4, SIRT2, SDHB, LILRB1, INPP5A, ANGPTL7, PPM1E, SDS, RAB38, HCN4, INPP4A, PARP2, TMTC3, ARFGEF2, ANXA1, ANGPT1, AUTS2, HMG20A, POT1, MORF4L1, COL10A1, INPP5F, CAMKK2, FDFT1, CA5B, TOR1A, HDAC6, FAHD2B, AP4B1, HMG20B, GNRH1, BBS7, HS6ST1, PPP1R15A, GP1BA, CLCN2, ACSL1, ANXA2, DNASE1, ZBTB38, BAP1, FGA, HK1, LEPR, RFFL, FBXW11, LAMA1, PARK7, ABCA5, SIRT3, NME6, PGRMC1, COL6A3, SLC12A2, HUWE1, BSCL2, AP2B1, MRPS18B, METRNL, TAF13, CPN2, NQO2, HBS1L, TNFRSF13C, GBP4, WT1, RANBP9, PCSK9, DCTN2, PMS2, RAB8B, SYNE1, PPARG, TRIM6, GAS6, TMC6, POMP, SEC63, DNAJB2, QRICH1, NUP107, AIRE, ELOVL5, ARHGEF18, CFTR, ADRA1B, GFPT1, GIMAP8, SLC26A8, MAN1B1, SOX30, ENPP1, DGKA, AASS, C12orf57, RPL11, F2RL1, CCL26, RNF139, OTP, DCUN1D3, SLC6A20, OR10H3, HHEX, CTSL, NLRP3, SCN5A, BTK, AK5, ANP32B, BIN1, UBA2, SLC2A6, CLEC10A, SNRPN, HDAC1, MPHOSPH9, FAF1, LARP1, HACL2, ACOT7, ALG2, EHD2, INTS1, CDK6, DNAAF11, ALKBH3, STARD3, GFM1, UBE2C, NDUFA13, ANKRD13B, AGTR2, HBB, TSPAN5, SOX10, GCLC, DDX17, FBXO32, OLIG2, PIGS, WNT1, NSUN2, COX6B1, ZSWIM6, FCHO2, SLC6A8, PIGC, DUSP3, CD46, C11orf65, ETFDH, CDKL5, HPD, KPNA1, ELF4, SLC26A2, ALG6, OXTR, HDAC5, HLA-DRA, LMAN2, HTR2A, GABRA5, MYL9, DLAT, CSNK1A1, RAB31, TBX3, FANCA, CFD, DBN1, DCN, CSH2, OCIAD2, TRIM13, GANAB, SNF8, EGR3, CR2, NDRG1, GJC1, GSC, WDR48, POLR3B, CDH1, DAPK3, PTPN23, SLC25A26, TRIM71, RAD50, SEC24A, SPAG5, FXN, TPM3, TSPAN32, DTYMK, STAT4, SLC25A17, COL17A1, TGM3, STON1, CEP63, KIF2C, DDB2, DYNLL2, IQGAP3, RUFY3, CYP11B2, KRAS, SLC35A1, SEMA3C, PSMC3IP, WFIKKN1, DCP1B, CLCN3, MORC1, CGA, CDC6, FCER2, ACTR2, AFP, NCF1, TIMM17B, ADD1, USP9X, FEM1B, GSTP1, SLC34A3, PRRT2, LRPPRC, GAS2L1, CLCN6, OXER1, SLC5A9, FIP1L1, GLG1, ZFPM1, CYBA, SAP18, AKT1, ZFP42, WDR45, PRKD2, GBA1, AGR2, CXCR4, VHL, TMEM65, XRCC2, MSH6, FOXF2, NDUFB11, MLKL, GH2, OSBPL6, MGRN1, PSMD12, CMA1, ADA, FAM3C, IVNS1ABP, CD55, OIP5, ABCA3, CETN2, PMVK, ST3GAL6, TBL2, CD40, ITPR3, STAG1, INVS, CD96, GDNF, ABHD5, MCPH1, TBCE, NUPR1, P2RX2, GNB5, INSL6, CTSZ, IL27, PDHX, TFAP2A, ATP6V1G3, PIK3C2A, IPO7, F5, MYO7A, PLP1, RASGRP2, KCNQ1, SMARCAD1, AP2A1, KCNJ10, TRIM22, CDK2AP2, DKK3, STUB1, BATF2, CNGA2, MRAP, IFITM5, PITPNC1, BACE1, PRDM5, AGRP, LTBP4, COBL, DNMT3B, NEB, PEX19, YIF1A, SCAMP3, PRMT5, MAPDA, ATP10B, LANCL1, PAXIP1, ITGA6, CRYBA4, GRB10, BPNT1, ACOX1, TNFSF13B, XK, SF3B1, FKBP8, SUCLA2, PTGIR, ABCA8, CDC14C, GCH1, MOSPD2, SCML2, CMKLR1, ACAA2, SBF2, LTBP3, ZDHHC19, THOC2, CHRNA5, KCNK3, DSC2, GBGT1, SPINK5, NME1, PLCB1, C9orf72, CXCL3, FANCM, WNT10B, GLRA1, MCTS1, MGAT5B, ERP29, SMAD3, NDP, KCNAB2, RNF13, IL1RAP, RYR2, GTF2F1, FUCA1, CCL27, RAB3GAP1, XRCC6, CCDC63, PSMA8, DEFA3, MTAP, MRPS27, G6PC1, PRKDC, CSRP2, CPA3, TTLL1, POMT1, MRPL3, ZNF358, SNX14, TRIM31, F7, NEK10, CYP2C19, RRM2B, HADHA, DNAH5, HSPG2, ALB, YKT6, ZNF408, SLC39A11, AKAP8, NISCH, CDH15, DYNC1H1, IFITM2, PDCD6, PITRM1, COL11A2, TUBB, SLC35D2, ENO1, PCDH12, FGL2, SYNJ1, YY1, SH3BP1, PDE6G, HEY1, LTC4S, RAPGEF3, TBC1D20, TAF1L, NEU1, PTGER4, AMMECR1, TRPS1, DAB2, CHD4, FGF21, CLN5, DYNC1LI2, ALG9, NCOA7, GDF5, IDH3A, YAF2, GK2, SULT2B1, STARD10, COX6A1, DVL3, ALOX5AP, TTN, SNRPB, SERPINF1, DDX6
